Paper: PMC9124755 (part 1 of 2)
Source: Rummagene, which extracts columns of genes from supplementary tables. Genes are given as human symbols even where the study used another organism, and not in the table's order.

Column: Table_2.xlsx-Table_S2-Table_S2_Genes_significantly_downregulated_and_upregulated_in_trauma_patients
Caption: downregulated genes and 657 significantly upregulated genes in trauma ( Supplementary Figure 1B and **Table S2**)  Click here for additional data file
Genes (1301): ABHD3 ABLIM1 ABTB3 ACAP1 ACER3 ACP1 ACP5 ACP6 ACSL1 ACSL3 ACSL4 ACSL6 ACTR1A ACVR1B ADA ADA2 ADAM9 ADGRE1 ADGRG1 ADGRG3 ADM ADRB2 AGAP4 AGFG1 AGPAT5 AGTPBP1 AGTRAP AHNAK AIM2 AIRIM AKAP11 AKR1B1 AKR1C3 AKR7A2 ALDH1A1 ALDH5A1 ALOX5 ALOX5AP ALPK1 ALPL AMIGO2 AMPD3 ANAPC13 ANAPC5 ANKH ANKRD22 ANKRD36 ANKRD55 ANKS1A ANO10 ANP32B ANXA1 ANXA3 AP1S2 APEX1 APH1B APOBEC3G APOL3 AQP3 AQP9 ARFGEF2 ARG1 ARHGAP26 ARHGEF18 ARHGEF3 ARID5A ARL11 ARL4C ARL8A ARLN ARMC1 ARRB2 ARRDC3 ASGR2 ASPH ATIC ATP11A ATP11B ATP13A3 ATP2C2 ATP5F1A ATP5MC2 ATP6V1C1 ATP8B2 ATP8B4 ATP9A AUTS2 AZI2 AZIN1 AZU1 B3GNT2 B3GNT5 B3GNT8 B4GALT5 BACH2 BANK1 BASP1 BATF BAZ1A BCL11B BCL2 BCL2A1 BCL6 BCL9L BEX3 BIN1 BIRC3 BLCAP BLNK BMX BNIP2 BSG BST1 BTN3A1 BTN3A2 BTN3A3 BTNL8 BUB3 C12orf57 C12orf75 C1GALT1C1 C1RL C3AR1 C4BPA C9orf78 CA2 CA4 CAB39 CACNA2D3 CALHM6 CAMP CAPG CAPN3 CAPRIN2 CARD16 CARD19 CARD6 CARS2 CASP4 CASP8AP2 CAVIN2 CBLB CBX7 CCAR1 CCDC126 CCDC88C CCDC92 CCL5 CCND2 CCNJL CCPG1 CCR3 CCR7 CCT2 CCT4 CD14 CD160 CD163 CD177 CD2 CD24 CD244 CD247 CD27 CD3D CD3E CD3G CD44 CD47 CD5 CD52 CD55 CD58 CD59 CD6 CD63 CD74 CD81 CD8A CD96 CDA CDADC1 CDC25B CDC34 CDC42BPA CDC42SE2 CDK2AP1 CDK5RAP2 CDKN1C CDKN2D CEACAM1 CEACAM21 CEACAM3 CEACAM4 CEACAM6 CEACAM8 CEBPA CEMIP2 CENATAC CEP78 CFAP298 CFAP97 CHCHD7 CHD4 CHIT1 CHMP2B CHMP7 CHST15 CHST7 CHSY1 CHUK CISD2 CKAP4 CKLF CLC CLEC4D CLEC4E CLEC5A CLIP4 CLNS1A CMPK1 CMPK2 CNIH4 CNOT7 COL17A1 COMMD3 COMMD6 COMMD8 CORO2A COX7C CPA3 CPD CPEB4 CPNE5 CPPED1 CPVL CR1 CREBL2 CREM CRISP2 CRISP3 CRTAM CRY1 CSF2RA CSGALNACT2 CSRNP1 CST7 CTCF CTDP1 CTNNA1 CTSC CTSD CTSG CTSO CTSW CUL5 CUTA CX3CR1 CXCL16 CXCR1 CXXC5 CYBA CYP1B1 CYP4F2 CYSLTR1 DACH1 DCK DDAH2 DDHD2 DDIT4 DDX18 DDX24 DDX5 DDX60 DDX60L DEFA4 DENND2D DENND3 DGAT1 DGAT2 DHCR7 DHRS13 DHRS7B DHRS9 DNAJC5 DNAJC9 DNMT1 DNTTIP1 DOCK10 DOCK4 DOK3 DPEP2 DPP4 DPY19L3 DRAM1 DSE DSTN DUSP6 DYRK2 DYSF E2F2 E2F5 EBAG9 ECE1 ECHDC3 EHD1 EID1 EIF2A EIF2AK2 EIF2S3 EIF3A EIF3D EIF3E EIF3F EIF3H EIF3L EIF3M EIF4B EIF4E3 EIF4G3 EIF5B ELANE ELMO2 ELP2 EMB EMILIN2 ENOPH1 ENTPD1 ENTPD7 ENY2 EOMES EPB41 EPRS1 EPSTI1 ERAP2 ERI1 ERLIN1 ESCO1 ESF1 ESYT1 ESYT2 ETS1 ETS2 EVI2A EVL EXOC6 EXOSC4 EXOSC8 EXOSC9 EXT1 F5 FAM111A FAM117B FAM162A FAM20A FAM43A FAM53B FAR1 FAR2 FASTKD1 FBL FBXL16 FBXO21 FBXO30 FBXO38 FBXO6 FBXW2 FCAR FCER1A FCER1G FCGR1A FCMR FCRL3 FEM1C FERMT3 FES FFAR2 FGD4 FGF13 FGFBP2 FGL2 FHIP1B FHIP2A FHIT FKBP5 FLOT1 FLOT2 FN3KRP FNBP1 FNBP4 FNTA FOLR3 FOSL2 FOXN3 FOXP1 FPR2 FRMD4B FTO FUNDC1 FUT7 FYN G0S2 GAB2 GADD45A GALNS GALNT14 GALNT2 GAS7 GATA1 GATA2 GATA3 GBE1 GBP1 GBP2 GBP3 GBP5 GCA GCLM GFOD2 GIMAP1 GIMAP2 GIMAP4 GIMAP6 GIMAP7 GJB6 GK GK5 GLIPR1 GLOD4 GLRX5 GLS GLT1D1 GM2A GMPR2 GNA15 GNAI3 GNB2 GNG11 GNLY GNS GOLGA8A GP9 GPAT4 GPR146 GPR160 GPR171 GPR18 GPR183 GPR27 GPR34 GPR84 GPRASP1 GRAMD1A GRB10 GRINA GRK6 GRPEL1 GSDMD GSN GTF3A GTPBP8 GYG1 GYS1 GZMA GZMB GZMH GZMK H2BC5 HACD3 HAPSTR1 HDAC4 HEATR5B HEBP1 HEBP2 HEMGN HERC5 HGF HIF1A HIGD2A HINT1 HIP1 HK2 HK3 HLA-DMA HLA-DMB HLA-DPA1 HLA-DPB1 HLA-DRA HLX HMG20A HMGB1 HMGB2 HMGN3 HMGN4 HNRNPA1 HNRNPH1 HNRNPR HOPX HOXB2 HP HPGD HSDL2 HTATSF1 HVCN1 HYCC2 IARS1 ID2 IDI1 IER3 IFI35 IFIH1 IFIT1 IFIT2 IFIT3 IFIT5 IFITM3 IFNAR1 IFNGR1 IFT20 IFT74 IKZF2 IKZF3 IL10 IL10RB IL17RA IL18R1 IL18RAP IL1B IL1R1 IL1R2 IL1RAP IL1RN IL27RA IL2RB IL32 IL4R IL7R IMP3 IMPDH2 INPP4B INSC INSIG2 IQSEC1 IRAG1 IRAK3 IRF2BP2 ISCA1 ISOC1 ITGA4 ITGA7 ITGAM ITGB1 ITK ITM2A ITPKC IVNS1ABP JAK1 JAK2 JAK3 JARID2 JCHAIN JMJD6 JMY KANK2 KARS1 KBTBD6 KBTBD7 KCNA3 KCNJ15 KHDRBS1 KIAA0040 KIF1B KIF21A KIF3C KL KLF1 KLF10 KLF12 KLF5 KLF7 KLHDC2 KLHL2 KLRB1 KLRC3 KLRD1 KLRF1 KLRG1 KREMEN1 LACTB LAIR1 LANCL1 LARS1 LAX1 LBH LCK LCN2 LDHA LDHB LDLR LDLRAP1 LEF1 LEPROTL1 LFNG LGALS2 LGALS8 LIG4 LILRA3 LILRA5 LILRA6 LILRB1 LILRB4 LIMK2 LIN7A LMAN2 LMNB1 LMTK1 LPAR6 LPCAT2 LPCAT3 LPIN1 LPXN LRG1 LRP10 LRPAP1 LRPPRC LRRC4 LRRC47 LRRC8A LRRC8D LRRFIP2 LRRN1 LRRN3 LSR LTB4R LTF LUC7L3 LY75 LY86 LY9 LY96 LYAR LYSMD2 MAD1L1 MAF MAFG MAGED1 MAK16 MAL MAML2 MAN2A1 MAN2A2 MANSC1 MAP2K6 MAP3K4 MAP4K4 MAPK14 MAPK3 MARCKS MARCO MAT2B MBNL1 MBNL2 MBNL3 MBOAT2 MBOAT7 MCCC1 MCOLN1 MCTP2 MCUB MDFIC MEF2A MEF2C MERTK METAP1 METAP2 METRNL METTL9 MEX3C MFHAS1 MGA MGAM MGST1 MICAL1 MINPP1 MKNK1 MLKL MLLT1 MMADHC MMD MMP25 MMP8 MMP9 MOAP1 MORC2 MPHOSPH10 MPIG6B MPO MPP1 MPPE1 MPZL3 MRC2 MRPL3 MRPS18B MRPS33 MRPS35 MRPS6 MS4A1 MS4A4A MS4A7 MSL3 MSRA MSRB2 MT2A MTF1 MTIF2 MTMR3 MTR MTSS1 MTX1 MTX3 MVP MX1 MXD3 MXI1 MYBL1 MYC MYCBP2 MYL4 NAE1 NAIP NANS NAP1L1 NARF NARS1 NBEAL2 NCF4 NCOA4 NDEL1 NDUFAF1 NDUFB3 NDUFB5 NELL2 NFATC2 NFATC3 NFE2 NFIL3 NHP2 NIBAN2 NIT1 NKTR NLRC3 NLRC4 NLRP12 NLRP3 NMT2 NOB1 NOL11 NOL8 NOP2 NOP53 NOP58 NPM1 NQO2 NR1D2 NR1H2 NRGN NSA2 NSMCE3 NSUN7 NTNG2 NUCB1 NUCKS1 NUCLEOLIN NUP107 NUP205 NUP93 OAS2 OAT OCIAD2 ODC1 OLAH OLFM4 OLIG1 OLR1 OMA1 OPLAH OPTN ORAI2 ORM1 ORMDL2 OSBPL1A OSBPL3 OSBPL9 OSCAR OSGEPL1 OSM OTULINL OXSR1 P2RX1 P2RX5 P2RY10 P2RY14 P2RY8 PA2G4 PADI2 PADI4 PAG1 PAQR8 PARP1 PARP12 PASK PATL1 PAX5 PCGF3 PCGF5 PCMT1 PCMTD2 PCNX1 PCOLCE2 PCYT1A PDLIM1 PDSS1 PDZD8 PEBP1 PECAM1 PECR PEF1 PEX11G PF4 PF4V1 PFKFB2 PFKFB3 PFKFB4 PGAP6 PGD PGLYRP1 PGM1 PGS1 PHC2 PHF21A PHTF1 PIGX PIM1 PIM3 PIP4K2A PJA1 PJA2 PKN2 PLAAT4 PLB1 PLBD1 PLCXD2 PLEKHA1 PLIN3 PLIN5 PLK3 PLP2 PLSCR1 PLXNC1 PMAIP1 PMS1 PMVK PNPLA6 PNRC2 POLB POLR1D POLR2B POP5 POR PPA1 PPBP PPIL3 PPM1K PPM1M PPP1CC PPP1R12A PPP1R14B PPP1R16B PPP1R3B PPP1R3D PPP2R5B PPP3CC PPP4C PPP4R1 PPP4R2 PPT1 PPTC7 PRAG1 PRF1 PRKACB PRKCD PRKCH PRKCQ PROK2 PRR5L PRUNE2 PSEN1 PSENEN PSMG2 PSTPIP2 PTER PTGDR PTGER4 PTGES3 PTPN4 PTPRCAP PTX3 PUM1 PURA PXK PYGL PYHIN1 QPCT QSOX1 QTGAL QTMAN RAB1A RAB20 RAB21 RAB24 RAB27A RAB31 RAB32 RAB43 RABAC1 RABGAP1L RAD23B RALB RALGAPA2 RAP1B RAP2A RAP2C RASGRP1 RASGRP4 RBBP7 RBM38 RBM47 RCAN3 RCC2 RCHY1 RELL1 REPS1 REPS2 RETN REXO2 RFTN1 RFXANK RGL4 RGS10 RHBDD2 RHOH RHOQ RHOU RIGI RIN3 RIT1 RLIG1 RLIM RNASE2 RNASE3 RNASE6 RNASEH2B RNF10 RNF125 RNF141 RNF146 RNF24 ROMO1 ROPN1L RORA RP2 RPIA RPL10A RPL12 RPL14 RPL15 RPL22 RPL23A RPL24 RPL3 RPL34 RPL38 RPL6 RPL7 RPL9 RPS17 RPS18 RPS23 RPS24 RPS4X RPS5 RPS6 RPS6KA1 RPS6KA5 RPS7 RRAS2 RRP1B RSAD2 RSBN1 RSBN1L RTL6 RTN1 RTP4 RUNX2 RUNX3 S100A12 S100P S1PR1 S1PR4 S1PR5 SACS SAMD3 SAMSN1 SBF2 SBK1 SBNO2 SCAND1 SCP2 SCRN1 SDAD1 SDHAF3 SEC31A SELENOH SELENOT SEMA4A SERPINB1 SERPINB2 SERTAD3 SESN2 SESN3 SET SGK1 SH2B3 SH2D1A SH2D1B SH2D2A SH3BP5L SH3GLB1 SH3YL1 SIDT1 SIGLEC5 SIGLEC9 SIPA1 SIPA1L2 SIRPB1 SIRPD SIRT1 SIT1 SKAP1 SKIC3 SLA SLAMF6 SLAMF7 SLBP SLC11A1 SLC12A9 SLC14A1 SLC15A3 SLC1A3 SLC1A5 SLC22A15 SLC22A4 SLC25A28 SLC25A36 SLC25A38 SLC25A40 SLC25A44 SLC26A8 SLC36A1 SLC36A4 SLC37A3 SLC38A1 SLC39A10 SLC49A4 SLC4A7 SLC5A3 SLC66A3 SLC7A6 SLC7A7 SLC9A8 SLC9D1 SLCO4C1 SLPI SMARCE1 SMCHD1 SMPD3 SMPDL3A SMS SNRPD2 SNX3 SOCS3 SOD1 SORT1 SOS2 SP4 SPINT2 SPN SPOCK2 SPP1 SPTLC2 SRA1 SRP72 SRPK1 SSB SSBP3 SSH1 ST13 ST3GAL4 ST3GAL5 ST6GAL1 ST6GALNAC3 STAB1 STAP1 STARD7 STAT1 STAT4 STAT5B STK17B STK3 STK39 STMN3 STOM STRADB STRBP STX11 STX3 STYX SULF2 SULT1B1 SUN1 SUPT16H SVIL SYTL2 TAGAP TAP2 TBC1D4 TBC1D8 TBC1D9 TBX21 TC2N TCL1A TCN1 TDRD9 TECPR2 TENT4A TENT5C TESC TFDP1 TFF3 TGFA TGFBR1 TGFBR3 THAP12 THBS1 THEM4 THEMIS THOC1 THOC5 THUMPD1 TIAM1 TIFA TIGD3 TIMM9 TIMP1 TIPARP TLE3 TLR1 TLR10 TLR4 TLR5 TLR8 TMCC3 TMED8 TMEM120A TMEM123 TMEM165 TMEM167A TMEM170B TMEM181 TMEM185B TMEM45B TMEM88 TMT1B TNFAIP6 TNFAIP8 TNFRSF10C TNFRSF17 TNFRSF25 TNFSF13B TNIK TNPO3 TOMM20 TOMM70 TOP2B TP53I3 TPD52 TPM4 TPP2 TRAF5 TRAK2 TRANK1 TRAT1 TREM1 TREML2 TRERF1 TRIB1 TRIB2 TRIM25 TRIM44 TRPM2 TRPS1 TSEN34 TSHZ1 TSHZ3 TSPAN13 TSPAN5 TSPO TTC39C TUBA4A TUBB1 TXK TXN TXNDC16 TXNIP UBA2 UBAP1 UBAP2 UBASH3A UBE2E3 UBE2H UBE2J1 UBE2L6 UBE2M UBE2Q2 UBE2S UBP1 UBR4 UBXN2B UGCG UHRF2 UPP1 USP1 USPL1 UTP3 UTP4 UTRN VAMP3 VAPA VCAN VMA21 VMA22 VNN1 VNN2 VPS13C VPS54 VSTM1 WDFY3 WDR11 WDR13 WDR54 WDR75 WIPI1 WSB1 WWP1 XAF1 YIPF1 YOD1 YWHAQ ZAP70 ZBTB38 ZBTB4 ZC3H12D ZCCHC2 ZDHHC19 ZDHHC20 ZDHHC3 ZFP36L2 ZFYVE16 ZMYND11 ZNF146 ZNF23 ZNF266 ZNF275 ZNF276 ZNF281 ZNF319 ZNF354A ZNF395 ZNF438 ZNF467 ZNF529 ZNF573 ZNF600 ZNF652 ZNF664 ZNF787 ZNF83 ZNF91 ZNHIT6 ZRANB2 ZYX

Column: Table_4.xlsx-Table_S4-Gene_symbol
Caption: we selected genes in the turquoise module of the trauma cohort (n = 502; **Table S4**)  Click here for additional data file
Genes (499): ABHD13 ABHD3 ABL2 ACER3 ACP6 ACSL1 ACSL3 ACSL4 ACVR1B ADAM9 ADGRG3 ADM AGAP4 AGFG1 AGTPBP1 AIF1 ALOX5 ALOX5AP AMPD3 ANKRD22 ANKS1A ANO10 ANTXR2 ANXA3 APH1B APOL3 AQP9 ARFGAP3 ARG1 ARHGEF18 ARID5A ARLN ATP11A ATP11B ATP13A3 ATP6V1C1 ATP9A AZI2 AZIN1 B3GNT5 B4GALT5 BAZ1A BCL2A1 BCL6 BIN1 BMX BNIP2 BRAF BST1 BTN3A1 BTN3A2 BTN3A3 C1RL C1orf162 CAB39 CAMP CAPN3 CARD6 CASP4 CCDC126 CCPG1 CCR2 CCR3 CD163 CD177 CD244 CD44 CD55 CD58 CD59 CD86 CDADC1 CDC42EP3 CEACAM1 CHCHD7 CHD4 CHD7 CHMP2B CHST7 CHSY1 CHUK CKAP4 CLEC4D CLEC4E CLEC5A CLSTN1 CNIH4 CPA3 CPD CPEB4 CPNE5 CPPED1 CR1 CREM CRISP3 CSF1R CSGALNACT2 CSRNP1 CST7 CTDP1 CTSC CUTC CX3CR1 CXCL16 CYP1B1 DACH1 DCAF10 DDAH2 DHCR7 DHRS13 DHRS9 DOCK4 DOK3 DPEP2 DPY19L3 DRAM1 DSE DYSF E2F2 EIF4E3 EIF4G3 EMB ENTPD1 ENTPD7 ENY2 EPAS1 EPB41 ERI1 ERLIN1 ESYT1 ETF1 ETS2 EXOC6 EXOSC4 F5 FAM110B FAM111A FAM20A FAM53B FAR1 FBXO30 FBXO34 FBXO38 FBXW2 FCER1A FEM1C FGD4 FGL2 FHIP2A FKBP5 FOXN3 FRMD4B GADD45A GALNT1 GALNT14 GAS7 GATA2 GBE1 GCA GCLM GCNT1 GJB6 GK GK5 GLIPR1 GLT1D1 GNA15 GNAI3 GNAQ GNS GOLGA1 GPCPD1 GPR160 GPR34 GPR84 GRPEL1 GYG1 GYS1 GZMK HAPSTR1 HAT1 HEBP2 HGF HIF1A HIPK2 HK2 HK3 HLX HMGB2 HP HVCN1 HYCC2 IDI1 IER3 IFNAR1 IFT20 IL10 IL18R1 IL18RAP IL1R1 IL1R2 IL1RAP IL4R INSIG2 IRAG1 IRAK3 ITGA4 ITGAL ITGAM ITPK1 IVNS1ABP JAK1 JAK2 JMJD6 JOSD1 KCNJ15 KIF1B KIF3C KL KLF7 KLHL15 KLHL2 KLRG1 KPNA4 KREMEN1 LACTB LCN2 LDHA LEPROTL1 LFNG LGALS2 LGALS8 LIG4 LIMK2 LIN7A LMNB1 LPXN LRG1 LRPAP1 LRRFIP2 LRRN1 LTF LYRM1 LYSMD2 MAFG MAN2A2 MANSC1 MAP2K6 MAP4K4 MAPK14 MAPKAPK2 MARCKS MBNL1 MBOAT2 MCTP2 MEF2A MERTK METTL9 MGAM MKNK1 MLKL MLLT1 MMP8 MMP9 MPPE1 MPZL3 MRFAP1L1 MS4A4A MSL3 MSRA MT2A MTF1 MTMR6 MTX1 NAAA NAIP NAMPT NANS NCOA4 NDUFAF1 NFATC3 NFIL3 NHERF1 NIBAN2 NIPAL3 NLRC4 NLRP3 NR2E1 NSUN7 OAT OGFRL1 OLFM4 OLIG1 OPLAH OSBPL9 OSM OTULINL P2RY8 PADI4 PAG1 PATL1 PCGF3 PCMT1 PCNX1 PCYT1A PDCD10 PDE4D PDSS1 PDZD8 PEBP1 PECAM1 PFKFB2 PFKFB3 PGM1 PHF20L1 PHF21A PHTF1 PIGX PIK3AP1 PIK3CB PIK3CG PIM1 PLAAT4 PLB1 PLIN3 PLSCR1 PLXNC1 PMAIP1 PPP1CB PPP1R12A PPP1R3B PPP1R3D PPP2R5B PPP4R2 PPTC7 PROK2 PSME1 PSTPIP2 PTEN PTGER4 PTP4A1 PYGL QPCT QTMAN RAB20 RAB21 RAB27A RAB31 RAB32 RAB43 RAB5A RABGAP1L RAD23B RALB RALGAPA2 RANBP9 RAP2C RASA2 RBKS RBM47 RCBTB2 RCHY1 RGL4 RHOQ RHOU RIT1 RLIM RNF10 RNF141 RNF146 ROPN1L RSBN1 RTN1 S100A12 S100P SAMSN1 SBF2 SCRN1 SCYL2 SDHAF3 SERPINB1 SESN2 SETD1B SFXN1 SGK1 SH2B3 SH3BP5 SH3GLB1 SIGLEC5 SIPA1L2 SLAMF7 SLC1A3 SLC22A4 SLC25A24 SLC25A28 SLC25A40 SLC26A8 SLC36A1 SLC36A4 SLC37A3 SLC7A5 SLC7A7 SLC9D1 SLCO4C1 SLK SMCHD1 SMPD3 SMS SNX3 SOCS3 SORT1 SOS2 SPINT2 SRPK1 SSBP3 ST3GAL5 ST6GALNAC3 STAM STEAP4 STK17B STK3 STOM SUB1 SULT1B1 SVIL SYNJ1 SYTL3 TBC1D15 TBC1D8 TCN1 TDRD9 TECPR2 TESC TFDP1 TFF3 TGFBR1 TIAM1 TIGD3 TIPARP TLR1 TLR5 TLR8 TMC8 TMED8 TMEM165 TMEM167A TMEM185B TMEM273 TMEM71 TNFRSF10D TNFSF13B TOMM40L TP53I3 TPM4 TRANK1 TRERF1 TRIB1 TRIM24 TRPS1 TSEN34 TSNAX TUBA4A TWF1 TXN TXNIP UBA6 UBAP1 UBE2D1 UBE2F UBE2H UBR4 UBXN2B UGCG UPP1 USP32 USP38 VCAN VMA22 VNN1 VPS35 VPS54 WDFY3 WNK1 WSB1 YOD1 ZBTB38 ZC3H3 ZDHHC19 ZDHHC2 ZDHHC20 ZDHHC3 ZFP36L2 ZFYVE16 ZNF200 ZNF281 ZNF319 ZNF438 ZNF467 ZSWIM6

Column: Table_6.docx-0-Gene_symbol
Caption: KL, LCN2, LTF, MMP9, OSM, PLSCR1, S100A12, S100P, and SOCS3 ( Figure 1A and **Table S6**)  Click here for additional data file
Genes (14): ACVR1B CAMP CCR3 HGF IL1R2 KL LCN2 LTF MMP9 OSM PLSCR1 S100A12 S100P SOCS3

Column: Table_1.xlsx-Table_S1-Gene_symbol
Caption: genes was downloaded from the Immunology Database and Analysis Portal database (ImmPort; https://www.immport.org) ( **Table S1**)  Click here for additional data file
Genes (1375): A2M ABCC4 ACKR1 ACKR2 ACKR3 ACKR4 ACO1 ACTA1 ACTG1 ACVR1B ACVR1C ACVR2A ACVR2B ACVRL1 ADA2 ADAR ADCYAP1R1 ADIPOQ ADIPOR1 ADIPOR2 ADM ADM2 ADRB1 ADRB2 ADRM1 AEN AGER AGRP AGT AGTR1 AGTR2 AHNAK AIMP1 AKT1 AKT2 AKT3 ALB AMBN AMELX AMH AMHR2 ANGPT1 ANGPT4 ANGPTL1 ANGPTL2 ANGPTL3 ANGPTL4 ANGPTL5 ANGPTL6 ANGPTL7 ANOS1 ANXA6 AP3B1 APLN APLNR APOBEC3A APOBEC3C APOBEC3F APOBEC3G APOBEC3H APOD APOH APOM AQP9 AR ARAF AREG ARG2 ARRB1 ARTN AVP AVPR1A AVPR1B AVPR2 AZGP1 AZU1 B2M BACH2 BCL10 BCL3 BDNF BECN1 BID BIRC5 BLNK BMP1 BMP10 BMP15 BMP2 BMP3 BMP4 BMP5 BMP6 BMP7 BMP8A BMP8B BMPR1A BMPR1B BMPR2 BPHL BPI BPIFA1 BPIFA2 BPIFA3 BPIFB1 BPIFB2 BPIFB3 BPIFB4 BPIFB6 BPIFC BRAF BRD8 BST2 BTC BTK C3 C3AR1 C5 C5AR1 C5AR2 C8G CACYBP CALCA CALCB CALCR CALCRL CALR CAMP CANX CARD11 CASP3 CAT CBL CBLB CBLC CCK CCL1 CCL11 CCL13 CCL14 CCL15 CCL16 CCL17 CCL18 CCL19 CCL2 CCL20 CCL21 CCL22 CCL23 CCL24 CCL25 CCL26 CCL27 CCL28 CCL3 CCL3L1 CCL3L3 CCL4 CCL4L1 CCL4L2 CCL5 CCL7 CCL8 CCN1 CCN2 CCN3 CCR1 CCR10 CCR3 CCR4 CCR5 CCR6 CCR7 CCR8 CCR9 CCRL2 CD14 CD19 CD1A CD1B CD1C CD1D CD1E CD209 CD22 CD244 CD247 CD28 CD320 CD3D CD3E CD3G CD4 CD40 CD40LG CD48 CD70 CD72 CD74 CD79A CD79B CD81 CD86 CD8A CD8B CDC42 CDH1 CDK4 CDNF CELA1 CER1 CETP CGA CGB1 CGB2 CGB3 CGB5 CGB7 CGB8 CHGA CHGB CHIT1 CHP1 CHP2 CHUK CIITA CKLF CLCF1 CLDN4 CLEC11A CLEC4M CMA1 CMKLR1 CMTM1 CMTM2 CMTM3 CMTM4 CMTM5 CMTM6 CMTM7 CMTM8 CNTF CNTFR COLEC10 COLEC12 CORT CR2 CRABP1 CRABP2 CREB1 CRH CRHR1 CRHR2 CRIM1 CRIPTO CRIPTO3 CRLF1 CRLF2 CRLF3 CRP CSF1 CSF1R CSF2 CSF2RA CSF2RB CSF3 CSF3R CSH1 CSH2 CSHL1 CSK CSPG5 CSRP1 CST4 CTF1 CTLA4 CTSB CTSE CTSG CTSL CTSS CX3CL1 CX3CR1 CXCL1 CXCL10 CXCL11 CXCL12 CXCL13 CXCL14 CXCL16 CXCL17 CXCL2 CXCL3 CXCL5 CXCL6 CXCL8 CXCL9 CXCR1 CXCR2 CXCR3 CXCR4 CXCR5 CXCR6 CYBB CYLD CYSLTR1 CYSLTR2 DAXX DCD DCK DDX17 DEFA1 DEFA1B DEFA3 DEFA4 DEFA5 DEFA6 DEFB1 DEFB103A DEFB103B DEFB104A DEFB104B DEFB105A DEFB105B DEFB106A DEFB106B DEFB107A DEFB107B DEFB108B DEFB110 DEFB112 DEFB113 DEFB114 DEFB115 DEFB116 DEFB118 DEFB119 DEFB121 DEFB123 DEFB124 DEFB125 DEFB126 DEFB127 DEFB128 DEFB129 DEFB130A DEFB130B DEFB131A DEFB131B DEFB132 DEFB134 DEFB135 DEFB136 DEFB4A DEFB4B DES DHX58 DKK1 DLL4 DMBT1 DUOX1 DUOX2 EBI3 ECD ECPAS EDN1 EDN2 EDN3 EDNRA EDNRB EED EGF EGFR EIF2AK2 ELANE ELAVL1 ELN ENDOU ENG EPGN EPO EPOR EPPIN ERAP1 ERAP2 EREG ESM1 ESR1 ESR2 ESRRA ESRRB ESRRG F2R F2RL1 FABP12 FABP2 FABP3 FABP4 FABP5 FABP6 FABP7 FABP9 FAM3B FAM3C FAM3D FAS FASLG FCER1G FCGR2B FCGR3A FCGR3B FCGRT FCN2 FGA FGF1 FGF10 FGF11 FGF12 FGF13 FGF14 FGF16 FGF17 FGF18 FGF19 FGF2 FGF20 FGF21 FGF22 FGF23 FGF3 FGF4 FGF5 FGF6 FGF7 FGF8 FGF9 FGFR1 FGFR2 FGFR3 FGFR4 FGFRL1 FGR FIGNL2 FLT1 FLT3 FLT3LG FLT4 FOS FPR1 FPR2 FSHB FSHR FURIN FYN GAL GALP GALR2 GALR3 GAST GBP2 GCG GCGR GDF1 GDF10 GDF11 GDF15 GDF2 GDF3 GDF5 GDF6 GDF7 GDF9 GDNF GFAP GH1 GH2 GHR GHRH GHRHR GHRL GHSR GIP GIPR GKN1 GLP1R GLP2R GMFB GMFG GNAI1 GNLY GNRH1 GNRH2 GNRHR GPER1 GPHA2 GPHB5 GPI GPR17 GPR32 GPR33 GRAP2 GRB2 GREM1 GREM2 GRK2 GRN GRP GSK3B GUCA2A GZMB HAMP HBEGF HCK HCST HDAC1 HDGF HDGFL3 HFE HGF HJV HLA-A HLA-B HLA-C HLA-DMA HLA-DMB HLA-DOA HLA-DOB HLA-DPA1 HLA-DPB1 HLA-DQA1 HLA-DQA2 HLA-DQB1 HLA-DRA HLA-DRB1 HLA-DRB3 HLA-DRB4 HLA-DRB5 HLA-E HLA-F HLA-G HMGB1 HMOX1 HNF4A HNF4G HRAS HRG HSP90AA1 HSP90AB1 HSPA1A HSPA1B HSPA1L HSPA2 HSPA4 HSPA5 HSPA6 HSPA8 HTN1 HTN3 HTR1A HTR3A HTR3B HTR3C HTR3D HTR3E IAPP ICAM1 ICAM2 ICOS IDO1 IFI30 IFIH1 IFITM1 IFNA1 IFNA10 IFNA13 IFNA14 IFNA16 IFNA17 IFNA2 IFNA21 IFNA4 IFNA5 IFNA6 IFNA7 IFNA8 IFNAR1 IFNAR2 IFNB1 IFNE IFNG IFNGR1 IFNGR2 IFNK IFNL1 IFNL2 IFNL3 IFNLR1 IFNW1 IGF1 IGF1R IGF2 IGF2R IGH IGK IGL IKBKB IKBKE IKBKG IL10 IL10RA IL10RB IL11 IL11RA IL12A IL12B IL12RB1 IL12RB2 IL13 IL13RA1 IL13RA2 IL15 IL15RA IL16 IL17A IL17B IL17C IL17D IL17F IL17RA IL17RB IL17RC IL17RD IL17RE IL18 IL18R1 IL18RAP IL19 IL1A IL1B IL1R1 IL1R2 IL1RAP IL1RN IL2 IL20 IL20RA IL20RB IL21 IL21R IL22 IL22RA1 IL22RA2 IL23A IL23R IL24 IL25 IL26 IL27 IL27RA IL2RA IL2RB IL2RG IL3 IL31 IL31RA IL32 IL33 IL33R IL34 IL36A IL36B IL36G IL36R IL36RN IL37 IL38 IL3RA IL4 IL4R IL5 IL5RA IL6 IL6R IL6ST IL7 IL7R IL9 IL9R ILK INHA INHBA INHBB INHBC INHBE INPP5D INS INS-IGF2 INSL3 INSL4 INSL5 INSL6 INSR IREB2 IRF1 IRF3 IRF5 IRF7 IRF9 ISG15 ISG20 ISG20L2 ITGAL ITGAV ITGB2 ITK JAG1 JAG2 JAK1 JAK2 JUN JUND KCNH2 KDR KIR2DL1 KIR2DL2 KIR2DL3 KIR2DL4 KIR2DL5A KIR2DS1 KIR2DS3 KIR2DS4 KIR2DS5 KIR3DL1 KIR3DL2 KIR3DL3 KITLG KL KLKB1 KLRC1 KLRC2 KLRC3 KLRC4 KLRD1 KLRK1 KNG1 KRAS LACRT LALBA LANCL1 LAT LBP LCK LCN1 LCN10 LCN12 LCN15 LCN2 LCN6 LCN8 LCN9 LCNL1 LCP2 LEAP2 LECT2 LEFTY1 LEFTY2 LEP LEPR LGMN LGR4 LGR5 LGR6 LHB LHCGR LIF LIFR LILRB3 LIMS1 LMBR1 LMBR1L LOC102723407 LOC102724971 LPA LRP1 LRSAM1 LTA LTB LTB4R LTB4R2 LTBP1 LTBP2 LTBP3 LTBP4 LTBR LTF LYN LYZ MALT1 MANF MAP2K1 MAP2K2 MAP3K14 MAP3K8 MAPK1 MAPK14 MAPK3 MAPK8 MAPT MARCO MASP1 MASP2 MAVS MBL2 MC1R MC2R MC3R MC4R MCHR1 MCHR2 MDK MET MIA MICA MICB MIF MLN MLNR MMP12 MMP9 MPL MPO MR1 MSR1 MSTN MTNR1A MTNR1B MUC4 MUC5AC MX1 MX2 MYDGF NAMPT NCK1 NCK2 NCOR2 NCR1 NCR2 NCR3 NDP NDRG1 NEDD4 NENF NEO1 NFAT5 NFATC1 NFATC2 NFATC3 NFATC4 NFKB1 NFKBIA NFKBIB NFKBIE NFKBIZ NFYA NFYB NFYC NGF NGFR NLRX1 NMB NMBR NOD1 NOD2 NODAL NOS1 NOS2 NOX1 NOX3 NOX4 NOX5 NPFF NPPA NPPB NPPC NPR1 NPR3 NPY NR0B1 NR0B2 NR1D1 NR1D2 NR1H2 NR1H3 NR1H4 NR1I2 NR1I3 NR2C1 NR2C2 NR2E1 NR2E3 NR2F1 NR2F2 NR2F6 NR3C1 NR3C2 NR4A1 NR4A2 NR4A3 NR5A1 NR5A2 NR6A1 NRAS NRG1 NRG2 NRG3 NRG4 NRP1 NRP2 NRTN NTF3 NTF4 NTS NUDT6 OAS1 OASL OBP2A OBP2B OGFR OGN OLR1 OPRD1 OPRK1 OPRL1 OPRM1 ORM1 ORM2 OSGIN1 OSM OSMR OSTN OXT OXTR PAEP PAK1 PAK2 PAK3 PAK4 PAK5 PAK6 PCSK1 PCSK2 PDCD1 PDF PDGFA PDGFB PDGFC PDGFD PDGFRA PDGFRB PDGFRL PDIA2 PDIA3 PDK1 PDYN PENK PF4 PF4V1 PGC PGF PGLYRP1 PGLYRP2 PGLYRP3 PGLYRP4 PGR PGRMC2 PI15 PI3 PIK3CA PIK3CB PIK3CD PIK3CG PIK3R1 PIK3R2 PIK3R3 PIK3R5 PLA2G2A PLAAT4 PLAU PLAUR PLCG1 PLCG2 PLSCR1 PLTP PLXNA1 PLXNA2 PLXNA3 PLXNA4 PLXNB1 PLXNB2 PLXNB3 PLXNC1 PLXND1 PMCH PML PMP2 PNOC POMC PPARA PPARD PPARG PPBP PPIA PPP3CA PPP3CB PPP3CC PPP3R1 PPP3R2 PPP4C PPY PRDX1 PRDX2 PRF1 PRKCA PRKCB PRKCG PRKCQ PRL PRLH PRLHR PRLR PROC PROCR PROK1 PROK2 PRTN3 PSMB8 PSMC1 PSMC2 PSMC3 PSMC4 PSMC5 PSMC6 PSMD1 PSMD10 PSMD11 PSMD13 PSMD14 PSMD2 PSMD3 PSMD4 PSMD5 PSMD6 PSMD7 PSMD8 PSME1 PSME2 PSME3 PSPN PTAFR PTGDR PTGDR2 PTGDS PTGER1 PTGER2 PTGER3 PTGER4 PTGFR PTGS2 PTH PTH1R PTH2 PTH2R PTHLH PTK2 PTK2B PTN PTPN11 PTPN6 PTPRC PTX3 PYY QRFP R3HDML RABEP1 RABEP2 RAC1 RAC2 RAC3 RAET1E RAET1G RAET1L RAF1 RARA RARB RARG RASGRP1 RASGRP3 RBP1 RBP2 RBP4 RBP5 RBP7 REG1A REG3G RELA RELB RETN RETNLB RFX5 RFXANK RFXAP RHOA RIGI RLN1 RLN2 RLN3 RNASE2 RNASE3 RNASE7 RNASEL ROBO1 ROBO2 ROBO3 RORA RORB RORC RSAD2 RXFP1 RXFP2 RXFP3 RXRA RXRB RXRG S100A1 S100A10 S100A11 S100A12 S100A13 S100A14 S100A16 S100A2 S100A3 S100A5 S100A6 S100A7 S100A7A S100A8 S100A9 S100B S100G S100P S100Z S1PR1 S1PR2 SAA1 SAA2 SBDS SCG2 SCGB3A1 SCT SCTR SDC1 SDC2 SDC3 SDC4 SECTM1 SEM1 SEMA3A SEMA3B SEMA3C SEMA3D SEMA3E SEMA3F SEMA3G SEMA4A SEMA4B SEMA4C SEMA4D SEMA4F SEMA4G SEMA5A SEMA5B SEMA6A SEMA6B SEMA6C SEMA6D SEMA7A SEMG1 SEMG2 SEPTIN7 SERPINA3 SERPIND1 SFTPA1 SFTPA2 SFTPD SH2D1A SH2D1B SH3BP2 SHC1 SHC2 SHC3 SHC4 SKIC2 SLC10A2 SLC11A1 SLC22A17 SLC29A3 SLC40A1 SLIT1 SLIT2 SLPI SLURP1 SOCS1 SOCS3 SOD1 SORT1 SOS1 SOS2 SP1 SPAG11A SPAG11B SPINK5 SPP1 SRC SST SSTR1 SSTR2 SSTR5 STAB2 STAT1 STAT3 STC1 STC2 STING1 SYK SYTL1 TAC1 TACR1 TAFA1 TAFA2 TAFA3 TAFA4 TAFA5 TANK TAP1 TAP2 TAPBP TAPBPL TBK1 TCF7L2 TCHHL1 TEC TEK TFR2 TFRC TG TGFA TGFB1 TGFB2 TGFB3 TGFBR1 TGFBR2 TGFBR3 THBS1 THPO THRA THRB TIE1 TINAGL1 TK2 TKFC TLR1 TLR2 TLR3 TLR4 TLR7 TLR8 TMPRSS6 TMSB10 TMSB15A TMSB15B TMSB4X TMSB4Y TNC TNF TNFAIP3 TNFRSF10A TNFRSF10B TNFRSF10C TNFRSF10D TNFRSF11A TNFRSF11B TNFRSF12A TNFRSF13B TNFRSF13C TNFRSF14 TNFRSF17 TNFRSF18 TNFRSF19 TNFRSF1A TNFRSF1B TNFRSF21 TNFRSF25 TNFRSF4 TNFRSF6B TNFRSF8 TNFRSF9 TNFSF10 TNFSF11 TNFSF12 TNFSF13 TNFSF13B TNFSF14 TNFSF15 TNFSF18 TNFSF4 TNFSF8 TNFSF9 TOR2A TPM2 TPT1 TRAF3 TRH TRHR TRIM22 TRIM27 TRIM5 TRPC4AP TSHB TSHR TSLP TUBB3 TXK TXLNA TYK2 TYMP TYROBP UBR1 UBXN1 UCN UCN2 UCN3 ULBP1 ULBP2 ULBP3 UMODL1 UNC93B1 UTS2 UTS2B VAV1 VAV2 VAV3 VCAM1 VDR VEGFA VEGFB VEGFC VEGFD VGF VIM VIP VIPR1 VIPR2 VTN WFDC2 WFIKKN1 WNT5A XCL1 XCL2 XCR1 ZAP70 ZC3HAV1 ZC3HAV1L ZYX
